Paper: PMC3745526
Source: Rummagene, which extracts columns of genes from supplementary tables. Genes are given as human symbols even where the study used another organism, and not in the table's order.

Column: v1.xml-Table_5-1
Genes (5): IL7, CCL2, IL6, IL13, IL2

Column: v1.xml-Table_6-1
Genes (6): IL2, IL10, IL7, IL9, IL13, IL6
